Paper: PMC7409538 (part 2 of 2)
Source: Rummagene, which extracts columns of genes from supplementary tables. Genes are given as human symbols even where the study used another organism, and not in the table's order.

Column: LSA-2020-00762_Supplemental_Data_3.xlsx-siDDX5_TTS-Gene
Genes (224): AACS, AAR2, ABCA2, ACTB, ADGRB1, ADGRG1, AGO2, ALDH1B1, ANAPC11, ANAPC2, ANKRD54, ANP32A, ARAP3, ARHGEF19, ARHGEF2, ARL5B, ARL9, ARRDC2, ASPNAT, AURKAIP1, BANP, BCL11A, BSG, C2CD4C, CBFB, CBX4, CC2D1A, CCDC124, CCDC18, CCDC57, CCDC6, CCDC62, CCNB1IP1, CCND2, CD44, CDC42EP2, CDC42EP4, CDC45, CDCA8, CEP72, CHD4, CHD7, CHRNA4, CNN1, CNN2, COLGALT1, CRLF1, CSNK1E, CSNK1G1, CSRP1, CTNNB1, CTPS1, CWC25, CYS1, DAPK3, DDX41, DDX47, DUSP2, EGR1, EGR3, EIF4A3, ENSA, ERVH48-1, FAM91A1, FBRSL1, FBXL16, FBXO46, FGF17, FGF22, FHL2, FN3KRP, FNDC3B, FOS, FURIN, GLIPR2, GP1BB, GPR61, GPS1, GPSM1, GTF3C5, H2AZ2, HAUS8, HBEGF, HDAC4, HELZ2, HS6ST1, HSH2D, HTRA1, HTRA3, INF2, INPP5E, ITPRID2, JADE2, JUNB, KANSL2, KCNG1, KCNK5, KIAA0930, KIF1A, KMT5B, LAMC3, LFNG, LGALS3BP, LRRC3, LRRC8A, LRSAM1, MAPK1, MAPK9, MAPRE1, MCM10, MDFI, MEX3A, MICAL2, MIGA2, MKNK2, MN1, MRC2, MRM2, MSH4, MTA2, MTCH1, MYC, MYO1G, NAPG, NAT9, NCOA1, NFKBID, NOP58, NPM3, NR4A1, NUP210, OXLD1, PALM, PAPPA, PDGFB, PDXK, PEDS1-UBE2V1, PER2, PIF1, PLOD1, PMPCA, PNPLA7, POLR2H, PPP4R3A, PRNP, PRR5L, PSTPIP1, PTGER1, PTPRF, PWP2, PWWP2B, QPCTL, QSOX2, RAP1B, RASGEF1C, RCN3, RHOB, RMDN3, RNF168, RPLP1, RPLP2, RRBP1, RRP9, SCN5A, SDK2, SETD1B, SGTA, SH2D3A, SIK1, SIRPA, SIX4, SKIL, SLC12A7, SLC29A1, SLC38A7, SLC5A6, SNAI1, SNIP1, SNRNP25, SOWAHC, SPACA6, SPAG4, SRP9, SRRM1, SSR2, STARD7, STEAP3, STX10, SUMO1, SUPT5H, TAF5L, TARS1, TCF3, TENT4A, TGFBI, TGFBR1, TGM2, TLE3, TMEM190, TMEM201, TMEM39B, TNRC6B, TOMM70, TPCN1, TRAF2, TRIM17, TSPYL5, TXLNA, UBALD1, UBE2D1, UPF1, UTP3, VAV2, WFIKKN1, WIPI2, XRCC6, YTHDF1, YWHAG, ZC3H8, ZNF319, ZNF335, ZNF469, ZNF593, ZSCAN32

Column: LSA-2020-00762_Supplemental_Data_3.xlsx-siDDX5_TTS-Ensembl
Genes (222): AACS, AAR2, ABCA2, ACTB, ADGRB1, ADGRG1, AGO2, ALDH1B1, ANAPC11, ANAPC2, ANKRD54, ANP32A, ARAP3, ARHGEF19, ARHGEF2, ARL5B, ARL9, ARRDC2, ASPNAT, AURKAIP1, BANP, BCL11A, BSG, C2CD4C, CBFB, CBX4, CC2D1A, CCDC124, CCDC18, CCDC57, CCDC6, CCDC62, CCNB1IP1, CCND2, CD44, CDC42EP2, CDC42EP4, CDC45, CDCA8, CEP72, CHD4, CHD7, CHRNA4, CNN1, CNN2, COLGALT1, CRLF1, CSNK1E, CSNK1G1, CSRP1, CTNNB1, CTPS1, CYS1, DAPK3, DDX41, DDX47, DUSP2, EGR1, EGR3, EIF4A3, ENSA, ERVH48-1, FAM91A1, FBRSL1, FBXL16, FBXO46, FGF17, FGF22, FHL2, FN3KRP, FNDC3B, FOS, FURIN, GLIPR2, GP1BB, GPR61, GPS1, GPSM1, GTF3C5, H2AZ2, HAUS8, HBEGF, HDAC4, HELZ2, HS6ST1, HSH2D, HTRA1, HTRA3, INF2, INPP5E, ITPRID2, JADE2, JUNB, KANSL2, KCNG1, KCNK5, KIAA0930, KIF1A, KMT5B, LAMC3, LFNG, LGALS3BP, LRRC8A, LRSAM1, MAPK1, MAPK9, MAPRE1, MCM10, MDFI, MEX3A, MICAL2, MIGA2, MKNK2, MN1, MRC2, MRM2, MSH4, MTA2, MTCH1, MYC, MYO1G, NAPG, NAT9, NCOA1, NFKBID, NOP58, NPM3, NR4A1, NUP210, OXLD1, PALM, PAPPA, PDGFB, PDXK, PEDS1-UBE2V1, PER2, PIF1, PLOD1, PMPCA, PNPLA7, POLR2H, PPP4R3A, PRNP, PRR5L, PSTPIP1, PTGER1, PTPRF, PWP2, PWWP2B, QPCTL, QSOX2, RAP1B, RASGEF1C, RCN3, RHOB, RMDN3, RNF168, RPLP1, RPLP2, RRBP1, RRP9, SCN5A, SDK2, SETD1B, SGTA, SH2D3A, SIK1, SIRPA, SIX4, SKIL, SLC12A7, SLC29A1, SLC38A7, SLC5A6, SNAI1, SNIP1, SNRNP25, SOWAHC, SPACA6, SPAG4, SRP9, SRRM1, SSR2, STARD7, STEAP3, STX10, SUMO1, SUPT5H, TAF5L, TARS1, TCF3, TENT4A, TGFBI, TGFBR1, TGM2, TLE3, TMEM190, TMEM201, TMEM39B, TNRC6B, TOMM70, TPCN1, TRAF2, TRIM17, TSPYL5, TXLNA, UBALD1, UBE2D1, UPF1, UTP3, VAV2, WFIKKN1, WIPI2, XRCC6, YTHDF1, YWHAG, ZC3H8, ZNF319, ZNF335, ZNF469, ZNF593, ZSCAN32

Column: LSA-2020-00762_Supplemental_Data_3.xlsx-siDDX5_TTS-Neighbor
Genes (151): ADGRG3, ADSL, AIF1L, AIRIM, ANXA13, APCDD1, APOLD1, AQP12A, ARF4, ARHGAP19, ARIH2, ARMS2, ATRAID, BANF2, BIRC7, BRD3OS, BTBD2, C11orf24, C16orf96, CANT1, CARD14, CCDC137, CCIN, CCNT1, CDC42EP4, CEL, CLCN2, CNOT1, COL15A1, CPNE1, CPSF4L, DMTN, DNMT3B, DOK3, DOLPP1, DPF2, DRC10, DUS1L, EIF2B5, EIF3L, ELL2, ELOF1, EML3, ENAM, ENTR1, EPB41L1, FBLN7, FCHSD1, FES, FGD2, FGF8, FNDC11, GATD3, GDF1, GIPC1, GNAI3, GOLPH3L, HCN2, HIP1R, HIVEP2, HPD, HSP90AB1, IGFBPL1, ITGB1, KCNN1, KDM4A, KIAA2013, KPNA6, KYAT1, LARGE1, LNP1, LPAR5, LRRC27, LRRC3, MAD1L1, MCRIP2, METRNL, MFN2, MISP, MNAT1, MORC3, MORF4L1, MRPL21, MUC8, MXI1, MYO1G, MYO9B, NAA60, NCMAP, NDUFV3, NF1, NHERF1, NOSIP, NPB, NPM2, NSMF, NSUN6, PARP3, PCNX1, PEDS1, PLEKHO2, PMPCA, PODNL1, POLN, PRND, PTK2, QPCTL, RAB25, RAB40C, RAB8A, RABGGTB, RAD51, RFX5, RHBDF1, RPL12, RRP1B, RXFP4, SAR1B, SAYSD1, SCN10A, SEC16A, SEPTIN10, SEPTIN5, SERTAD3, SH3TC1, SINHCAF, SLC25A33, SLC3A2, SLFNL1, SNRPD2, SNU13, SRP72, THOP1, TIMM50, TMED5, TMEM210, TMEM212, TPPP, TRABD2B, TRAPPC10, TRIP10, UBA52, UBQLN4, UFD1, URB2, USB1, USP16, USP7, WDFY3, ZFPM1, ZMYM1

Column: LSA-2020-00762_Supplemental_Data_3.xlsx-siXRN2_TTS-Gene
Genes (289): AAR2, ABHD16B, ACOT2, ADAMTS6, ADAMTSL3, ADGRB1, AKR1B1, ANKLE2, AOC3, ARID1B, ASCC2, ASPNAT, ATP1B3, ATP2A2, ATP2B1, ATRIP, AURKAIP1, AXIN2, BABAM2, BBX, BEND7, BEST4, BICRA, BLOC1S3, BMP4, BRAP, BRD1, BRSK2, C2CD4C, C2CD5, CCDC62, CCNB1, CCNB1IP1, CD46, CDC27, CDC42EP2, CDC42EP4, CDH4, CDPF1, CEP192, CEP85L, CERS5, CETP, CHD2, CLDN15, CLDN19, CLIC3, CLTC, CLUH, CNN1, CNNM3, CNOT9, COL13A1, COPE, COX5A, CPT1C, CRAT, CSK, CSNK1A1, CTU1, CYP24A1, DEAF1, DELE1, DHRS7B, DHX38, DLG1, DNAJB6, DPF1, DRG2, DRICH1, DYRK2, E2F6, EEF1A2, EFNA2, EIF3H, EIF4ENIF1, ELAPOR2, EML6, ENSA, EPX, ERVH48-1, ETHE1, ETV5, FAM120A, FAM171A1, FAM229A, FAM78A, FBLN1, FBXL7, FES, FGF17, FHL2, FIGN, FMNL2, G3BP1, GAB1, GIGYF2, GLRX3, GP1BB, GPR27, GRK3, GSTO2, H2AC6, H4C11, H4C16, H4C4, H4C8, HAGH, HAPSTR1, HPCAL1, HRH3, IGFALS, IL7R, INPP5E, IZUMO4, JMJD1C, KCNIP3, KIAA0930, KIAA1217, KIF21B, KLF9, KLHL12, KLHL17, KMT2D, KREMEN1, LRRC4C, LTBP4, LYL1, MAEA, MAPK1, MAPKAP1, MARCHF5, MB21D2, MCM3, MED6, MEF2D, MEX3A, MFNG, MICAL2, MIEF1, MKNK2, MOK, MSH4, MTCL2, MUC6, NAT9, NCOA5, NDUFAF1, NEIL3, NIPSNAP2, NKX2-5, NOTUM, NPAS1, NPAS2, NPEPL1, NR1D2, NSMCE1, NSMCE4A, NSUN4, NT5DC3, NXPH3, OBSL1, OTUD1, P2RX4, PALM, PCIF1, PERM1, PGAM1, PIANP, PITPNC1, PLAUR, PLEC, PLEKHA7, PLEKHF1, PLEKHG2, PLEKHG6, PLPP4, PNPLA7, POLQ, PPL, PPP1CC, PRPF6, PRSS27, PRTG, PSMG3, PSTPIP1, PTBP2, PTK7, PTPRU, PTTG1IP, PWWP2B, RAC2, RACGAP1, RAPGEF1, RBPMS2, RDX, RLF, RMDN3, RNF168, RPL19, RPP25L, RPRD2, RPS23, RTN4RL2, SACK1E, SAP30L, SCN5A, SGPL1, SH2D3A, SHROOM1, SHROOM3, SIGLEC15, SIGMAR1, SKI, SLC25A5, SLC27A4, SLC29A1, SLC2A10, SLC38A10, SLC39A14, SLC39A3, SLC41A1, SLC46A2, SLFN5, SMCHD1, SMG9, SNAPC1, SNTA1, SNX5, SNX9, SPAG4, SRL, SSC4D, SSH1, STAB2, STARD7, STEAP3, SUCLG2, TAB1, TAF4, TARBP1, TBC1D23, TBC1D9B, TCAP, TENM4, TFDP1, TGFBI, TGM2, THEMIS2, TIGD6, TIMELESS, TMED5, TMEM101, TMEM127, TMEM160, TMEM190, TMEM201, TMEM209, TMEM248, TMEM33, TMEM39B, TMEM80, TOMM70, TPM4, TSEN2, TTF2, TUBGCP2, TUBGCP3, UXT, VAPA, VAV2, VOPP1, WIPI2, WNT4, WT1, WWC3, XPO6, YTHDF2, ZC3H8, ZCCHC14, ZNF146, ZNF283, ZNF319, ZNF408, ZNF469, ZNF528, ZNF565, ZNF619, ZNF696

Column: LSA-2020-00762_Supplemental_Data_3.xlsx-siXRN2_TTS-Ensembl
Genes (287): AAR2, ABHD16B, ACOT2, ADAMTS6, ADAMTSL3, ADGRB1, AKR1B1, ANKLE2, AOC3, ARID1B, ASCC2, ASPNAT, ATP1B3, ATP2A2, ATP2B1, ATRIP, AURKAIP1, AXIN2, BABAM2, BBX, BEND7, BEST4, BICRA, BLOC1S3, BMP4, BRAP, BRD1, BRSK2, C2CD4C, C2CD5, CCDC62, CCNB1, CCNB1IP1, CD46, CDC27, CDC42EP2, CDC42EP4, CDH4, CDPF1, CEP192, CEP85L, CERS5, CETP, CHD2, CLDN15, CLDN19, CLIC3, CLTC, CLUH, CNN1, CNNM3, CNOT9, COL13A1, COPE, COX5A, CPT1C, CRAT, CSK, CSNK1A1, CTU1, CYP24A1, DEAF1, DELE1, DHRS7B, DHX38, DLG1, DNAJB6, DPF1, DRG2, DRICH1, DYRK2, E2F6, EEF1A2, EFNA2, EIF3H, EIF4ENIF1, ELAPOR2, EML6, ENSA, EPX, ERVH48-1, ETHE1, ETV5, FAM120A, FAM171A1, FAM229A, FAM78A, FBLN1, FBXL7, FES, FGF17, FHL2, FIGN, FMNL2, G3BP1, GAB1, GIGYF2, GLRX3, GP1BB, GPR27, GRK3, GSTO2, H2AC6, H4C11, H4C16, H4C8, HAGH, HAPSTR1, HPCAL1, HRH3, IGFALS, IL7R, INPP5E, IZUMO4, JMJD1C, KCNIP3, KIAA0930, KIAA1217, KIF21B, KLF9, KLHL12, KLHL17, KMT2D, KREMEN1, LRRC4C, LTBP4, LYL1, MAEA, MAPK1, MAPKAP1, MARCHF5, MB21D2, MCM3, MED6, MEF2D, MEX3A, MFNG, MICAL2, MIEF1, MKNK2, MOK, MSH4, MTCL2, MUC6, NAT9, NCOA5, NDUFAF1, NEIL3, NIPSNAP2, NKX2-5, NOTUM, NPAS1, NPAS2, NR1D2, NSMCE1, NSMCE4A, NSUN4, NT5DC3, NXPH3, OBSL1, OTUD1, P2RX4, PALM, PCIF1, PERM1, PGAM1, PIANP, PITPNC1, PLAUR, PLEC, PLEKHA7, PLEKHF1, PLEKHG6, PLPP4, PNPLA7, POLQ, PPL, PPP1CC, PRPF6, PRSS27, PRTG, PSMG3, PSTPIP1, PTBP2, PTK7, PTPRU, PTTG1IP, PWWP2B, PWWP3A, RAC2, RACGAP1, RAPGEF1, RBPMS2, RDX, RLF, RMDN3, RNF168, RPL19, RPP25L, RPRD2, RPS23, RTN4RL2, SACK1E, SAP30L, SCN5A, SGPL1, SH2D3A, SHROOM1, SHROOM3, SIGLEC15, SIGMAR1, SKI, SLC25A5, SLC27A4, SLC29A1, SLC2A10, SLC38A10, SLC39A14, SLC39A3, SLC41A1, SLC46A2, SLFN5, SMCHD1, SMG9, SNAPC1, SNTA1, SNX5, SNX9, SPAG4, SRL, SSC4D, SSH1, STAB2, STARD7, STEAP3, SUCLG2, TAB1, TAF4, TARBP1, TBC1D23, TBC1D9B, TCAP, TENM4, TFDP1, TGFBI, TGM2, THEMIS2, TIGD6, TIMELESS, TMED5, TMEM101, TMEM127, TMEM160, TMEM190, TMEM201, TMEM209, TMEM248, TMEM33, TMEM39B, TMEM80, TOMM70, TPM4, TSEN2, TTF2, TUBGCP2, TUBGCP3, UXT, VAPA, VAV2, VOPP1, WIPI2, WNT4, WT1, WWC3, XPO6, YTHDF2, ZC3H8, ZCCHC14, ZNF146, ZNF283, ZNF319, ZNF408, ZNF469, ZNF528, ZNF565, ZNF619, ZNF696

Column: LSA-2020-00762_Supplemental_Data_3.xlsx-siXRN2_TTS-Neighbor
Genes (199): ADAM8, AOC2, AP2A2, AP3D1, AQP6, ARHGAP1, ARID3C, ATF4, ATG10, ATXN10, BMP4, BTBD2, C11orf58, C19orf12, C20orf204, C22orf31, CADM4, CAMKK2, CARD10, CATSPERQ, CD46, CDC42, CDK5RAP1, CEP192, CERS1, CPEB3, CPNE1, CPSF4L, DAO, DCAF4L1, DCTN3, DMTN, DPF2, DRG1, EGFL7, EIF4E3, ELK1, ELOF1, EPB41L1, EPG5, EPPK1, EPS8L2, EXTL3, FAM120AOS, FAM219B, FANCL, FBLN7, FGF12, FIS1, FOXD1, GLRA1, GRIA4, GRM3, GSG1L, H1-4, H4C12, H4C4, HIP1R, HMGXB3, HNRNPR, HPCAL1, HSP90AB1, HVCN1, IGFALS, INHA, IRGC, IRS1, ITGA9, ITPRIP, KLK14, KPNA6, LANCL2, LARGE1, LMAN1L, LRRC27, LYPD5, LYPLA1, MAN2A2, MAPK9, MCL1, MCRIP2, MCUB, MED26, MELTF, MISP, MKRN2OS, MKS1, MOB2, MRPL21, MTF2, MTG2, MYO15A, MYO18B, NAGS, NDUFV3, NFIX, NHERF1, NIT2, NKIRAS1, NLRC5, NPAS1, NRBF2, NSMF, NUBP2, NUP155, NUSAP1, OPRD1, OSMR, OVOL2, PARP10, PAXX, PCBD1, PCDH12, PFDN4, PHLDB3, PLEKHG2, PLEKHN1, PLTP, PMFBP1, PMPCA, POLN, PPA1, PPARA, PPP1R13B, PRKAG1, PRPF3, PRPF40A, PSMD12, PSPH, PTPN1, PTPN12, PTRH2, RAB25, RAB29, RABGGTB, RABIF, RAD51, RGMA, RNF114, RNF130, RPA2, RPL11, SAMD8, SCAMP4, SCN10A, SEC16A, SEPTIN5, SERHL2, SH3GL3, SIPA1L3, SLC12A5, SLC25A33, SLC3A2, SLC9D1, SMC5, SNORC, SPACA7, SPATA20, SRF, STAC2, STARD3, STX4, STXBP5L, SULT2B1, SUMO3, SYNGR1, TACC2, TGM2, TMCO2, TMEM11, TMEM160, TNFRSF1A, TRIM45, TRIP10, TSSK3, UBN1, UCK1, UMPS, UPK1A, UQCR10, URM1, USB1, UTP23, UVSSA, WDR20, WDR89, XYLB, YBX1, YPEL1, ZC3H12C, ZFPM1, ZMYM1, ZNF146, ZNF384, ZNF404, ZNF565, ZNF566, ZNF668, ZP3

Column: LSA-2020-00762_Supplemental_Data_3.xlsx-siPRMT5_TTS-Gene
Genes (535): ABCD4, ABCG1, ABTB1, ACAP3, ADAM11, ADAP1, ADRA2C, AGPAT2, AHRR, AKIRIN1, AKR1B1, AKT2, ALDH4A1, AMER1, AMIGO1, ANKLE2, ANKRD63, ANTXR1, ANTXR2, ANXA11, AOC3, APLP1, ARAP3, ARHGAP11B, ARHGEF12, ARHGEF16, ARHGEF2, ASAP1, ASIC1, ASPNAT, ATG2A, ATG9A, ATP1B3, AURKAIP1, AVPI1, AXIN2, B3GALT6, BAG3, BCAM, BCL11A, BICD2, BICRA, BMI1, BRSK2, BSG, C2CD4C, CABIN1, CACNA1A, CACNB3, CBFB, CBX4, CBX8, CCDC120, CCDC124, CCDC57, CCDC6, CCDC62, CCDC74A, CCDC78, CCNB1, CCND2, CCNI, CCZ1, CD9, CDC27, CDCA4, CDCA8, CDK5R2, CDKN1C, CELF5, CEP170B, CEP192, CEP72, CERS5, CETP, CFAP251, CFAP46, CFL1, CHD4, CHRD, CHST12, CIAO2B, CIB1, CIC, CIMIP7, CLASRP, CLDN15, CLDN19, CLIP4, CLTB, CNN1, COL13A1, COL27A1, COPE, COX5A, CPT1A, CRAT, CRIPT, CRY2, CSF1, CSRP1, CUL3, CYCS, CYTH4, DAB2IP, DACT3, DCAF10, DCAF4, DCAF7, DDX27, DDX41, DEAF1, DEDD2, DELE1, DET1, DHCR24, DHRS3, DIABLO, DIDO1, DNAH2, DNAJC21, DNMBP, DOK7, DOLPP1, DPYSL4, DRG2, DVL3, DYRK1B, EAPP, EDA2R, EDC3, EFCC1, EFNA2, EFNA3, EHD4, EIF4ENIF1, ELL, ELMO2, ENAH, ENGASE, ENSA, EPHA2, EPHB3, ERVH48-1, ETF1, ETHE1, FAM120A, FAM120AOS, FAM171A1, FAM186B, FAM204A, FAM227A, FBRSL1, FBXL16, FDFT1, FDXR, FN3K, FOXP4, FOXRED2, FRMD8, FSCN1, G3BP1, GDF7, GET4, GLCCI1, GLE1, GLIPR2, GNE, GOLGB1, GOT1, GP1BB, GPAA1, GPR20, GPRC5C, GRID2IP, GRIFIN, GRK2, GSTM3, GTF3C5, H2AC6, H2BC11, H2BC15, H4C11, H4C4, H4C8, HAGH, HAPSTR1, HDAC4, HELZ2, HES7, HK1, HMGCL, HNRNPA3, HNRNPC, HNRNPM, HOXA5, HOXC13, HS1BP3, HS6ST1, HSF2BP, HSPA4, HTRA1, IDI2, IFI30, IGFALS, IL11RA, IL12RB1, INPP5E, ITGB4, IVD, KAT6B, KCNK7, KCNT1, KDM4B, KDM5B, KDM6A, KIAA0513, KIAA0930, KLHL12, KLHL17, KMT5B, LGALS3BP, LIME1, LMAN1, LMAN2L, LMNB2, LONRF3, LPCAT1, LRFN1, LRRC47, LRRC49, LRRC4B, LRRC4C, LY6E, MAD1L1, MAEA, MAFA, MAP3K4, MAPKAPK3, MASP2, MATR3, MAU2, MDFI, MED16, MEF2D, MEGF11, MEIS3, MEN1, METRNL, METTL27, MFNG, MGST3, MIEF1, MIGA2, MKNK2, MLF2, MOB3A, MPP2, MRM1, MRPL14, MSH4, MTA2, MTCL2, MTMR14, MTMR4, MTRR, MUC6, MXD4, MXRA8, MYCBPAP, MYCL, MYPOP, NAA40, NAA60, NARF, NAT10, NAT9, NCOA5, NDUFS6, NDUFV2, NEIL3, NELFB, NELL1, NEURL1B, NFRKB, NHLRC2, NOL9, NOSIP, NOTUM, NOVA2, NPEPL1, NPIPA1, NPLOC4, NRXN2, NSFL1C, NT5DC3, NTM, NTNG2, OGFR, ONECUT3, OSBPL2, OTUB2, OTUD1, PALM, PALS1, PARK7, PARVG, PCDH7, PCDHGC5, PDK1, PDXK, PDXP, PELI2, PGAP6, PGF, PHC2, PHF21A, PHF23, PHLDB3, PHOSPHO1, PIANP, PIF1, PIM3, PIP5K1C, PITPNC1, PITPNM1, PLAT, PLCB3, PLD3, PLD4, PLEC, PLEKHA7, PLEKHF1, PLEKHG2, PLEKHH3, PLEKHO2, PNKD, PNPLA7, PNPT1, PNRC1, POLR2A, POLR2H, POTEF, PPARGC1B, PPIL1, PPL, PPP1R1B, PROSER3, PRPF19, PSMA4, PSMC1, PSMD11, PSMD3, PSMG3, PSTPIP1, PTCH2, PTCHD4, PTGER1, PTPRF, PTPRU, PVALEF, PWP2, PWWP2B, PXYLP1, QPCTL, QSOX1, RAB12, RAB22A, RAB3IL1, RAB40B, RAC2, RACGAP1, RASA3, RASGEF1C, RB1CC1, RBM25, RBPMS2, RCN3, REEP6, RELB, RHPN1, RLF, RNF145, RNF168, RNF216, RNF223, ROGDI, RPN1, RRM2B, RRP12, RTN4RL2, S1PR3, SACK1D, SAFB, SCAF1, SCN5A, SECISBP2, SECISBP2L, SEMA3G, SEMA6B, SENP2, SETD2, SGPL1, SGSM1, SH2D3A, SH3BP1, SH3TC1, SHKBP1, SHROOM3, SIRAL2, SKI, SLC10A5, SLC10A7, SLC25A42, SLC25A5, SLC41A1, SLC43A1, SLC43A2, SLC4A3, SLC8A2, SMC1B, SMG9, SMPD4, SNAPC4, SNCA, SNRNP200, SNRNP25, SNRNP27, SNTA1, SNX1, SOCS3, SORCS2, SP1, SPAG4, SPATA31C1, SPATA31C2, SPRED2, SRL, SRP9, SS18L1, SSTR5, ST3GAL3, STAT3, SYBU, SYT12, SYT3, TAB1, TAFA5, TALDO1, TAMALIN, TARBP1, TBC1D13, TCAP, TCF3, TFRC, TGFB3, TGM2, TLCD3A, TMEM161A, TMEM175, TMEM190, TMEM198, TMEM33, TMEM39B, TMEM80, TMEM89, TMEM98, TMIE, TMPRSS6, TNFRSF4, TNRC6B, TOB2, TOP1MT, TOP3B, TPD52L2, TPPP, TRAIP, TRAPPC14, TRIM46, TRIM8, TRIT1, TSNARE1, TSPEAR, TUBG2, TUBGCP3, TXN2, TYK2, UBAC1, UBALD1, UBAP2L, UBE2J2, UBN1, UCKL1, UCP2, ULK1, UNC93B1, UROS, USP16, UTP11, VANGL1, VAPA, VAV2, WDR45B, WFIKKN1, WHAMM, WIPI2, WNT4, WNT6, WNT9A, YBX1, YTHDF1, YWHAG, ZBED4, ZBTB4, ZC3H4, ZC3H8, ZCCHC14, ZCCHC8, ZDHHC11, ZDHHC11B, ZDHHC7, ZFPM1, ZFYVE28, ZNF114, ZNF12, ZNF143, ZNF205, ZNF239, ZNF316, ZNF469, ZNF511, ZNF565, ZNF780A, ZNF792, ZSCAN32

Column: LSA-2020-00762_Supplemental_Data_3.xlsx-siPRMT5_TTS-Ensembl
Genes (529): ABCD4, ABCG1, ABTB1, ACAP3, ADAM11, ADAP1, ADRA2C, AGPAT2, AHRR, AKIRIN1, AKR1B1, AKT2, ALDH4A1, AMER1, AMIGO1, ANKLE2, ANKRD63, ANTXR1, ANTXR2, ANXA11, AOC3, APLP1, ARAP3, ARHGEF12, ARHGEF16, ARHGEF2, ASAP1, ASIC1, ASPNAT, ATG2A, ATG9A, ATP1B3, AURKAIP1, AVPI1, AXIN2, B3GALT6, BAG3, BCAM, BCL11A, BICD2, BICRA, BMI1, BRSK2, BSG, C2CD4C, CABIN1, CACNA1A, CACNB3, CBFB, CBX4, CBX8, CCDC120, CCDC124, CCDC57, CCDC6, CCDC62, CCDC74A, CCDC78, CCNB1, CCND2, CCNI, CCZ1, CD9, CDC27, CDCA4, CDCA8, CDK5R2, CDKN1C, CELF5, CEP131, CEP170B, CEP192, CEP72, CERS5, CETP, CFAP251, CFAP46, CFL1, CHD4, CHRD, CHST12, CIAO2B, CIB1, CIC, CIMIP7, CLASRP, CLDN15, CLDN19, CLIP4, CLTB, CNN1, COL13A1, COL27A1, COPE, COX5A, CPT1A, CRAT, CRIPT, CRY2, CSF1, CSRP1, CUL3, CYCS, CYTH4, DAB2IP, DACT3, DCAF10, DCAF4, DCAF7, DDX27, DDX41, DEAF1, DEDD2, DELE1, DET1, DHCR24, DHRS3, DIABLO, DIDO1, DNAH2, DNAJC21, DNMBP, DOK7, DOLPP1, DPYSL4, DRG2, DVL3, DYRK1B, EAPP, EDA2R, EDC3, EFCC1, EFNA2, EFNA4-EFNA3, EHD4, EIF4ENIF1, ELL, ELMO2, ENAH, ENGASE, ENSA, EPHA2, EPHB3, ERVH48-1, ETF1, ETHE1, FAM120A, FAM120AOS, FAM171A1, FAM186B, FAM204A, FAM227A, FBRSL1, FBXL16, FDFT1, FDXR, FN3K, FOXP4, FOXRED2, FRMD8, FSCN1, G3BP1, GDF7, GET4, GLCCI1, GLE1, GLIPR2, GNE, GOLGB1, GOT1, GP1BB, GPAA1, GPRC5C, GRID2IP, GRK2, GSTM3, GTF3C5, H2AC6, H2BC11, H2BC15, H2BC4, H4C11, H4C8, HAGH, HAPSTR1, HDAC4, HELZ2, HES7, HK1, HMGCL, HNRNPA3, HNRNPC, HNRNPM, HOXA5, HOXC13, HS1BP3, HS6ST1, HSF2BP, HSPA4, HTRA1, IDI2, IFI30, IGFALS, IL11RA, IL12RB1, INPP5E, ITGB4, IVD, KAT6B, KCNK7, KCNT1, KDM4B, KDM5B, KDM6A, KIAA0513, KIAA0930, KLHL12, KLHL17, KMT5B, LGALS3BP, LIME1, LMAN1, LMAN2L, LMNB2, LONRF3, LPCAT1, LRFN1, LRRC47, LRRC49, LRRC4B, LRRC4C, LY6E, MAD1L1, MAEA, MAFA, MAP3K4, MAPKAPK3, MASP2, MATR3, MAU2, MDFI, MED16, MEF2D, MEGF11, MEIS3, MEN1, METRNL, METTL27, MFNG, MGST3, MIEF1, MIGA2, MKNK2, MLF2, MOB3A, MPP2, MRPL14, MSH4, MTA2, MTCL2, MTMR14, MTMR4, MTRR, MUC6, MXD4, MXRA8, MYCBPAP, MYCL, MYPOP, NAA40, NARF, NAT10, NAT9, NCOA5, NDUFS6, NDUFV2, NEIL3, NELFB, NELL1, NEURL1B, NFRKB, NHLRC2, NOL9, NOSIP, NOTUM, NOVA2, NPIPA1, NPLOC4, NRXN2, NSFL1C, NT5DC3, NTM, NTNG2, OGFR, ONECUT3, OSBPL2, OTUB2, OTUD1, PALM, PALS1, PARK7, PARVG, PCDH7, PCDHGC5, PDK1, PDXK, PDXP, PELI2, PGAP6, PGF, PHC2, PHF21A, PHF23, PHLDB3, PHOSPHO1, PIANP, PIF1, PIM3, PIP5K1C, PITPNC1, PITPNM1, PLAT, PLCB3, PLD3, PLD4, PLEC, PLEKHA7, PLEKHF1, PLEKHH3, PLEKHO2, PNKD, PNPLA7, PNPT1, PNRC1, POLR2A, POLR2H, POTEF, PPARGC1B, PPIL1, PPL, PPP1R1B, PROSER3, PRPF19, PSMA4, PSMC1, PSMD11, PSMD3, PSMG3, PSTPIP1, PTCH2, PTCHD4, PTGER1, PTPRF, PTPRU, PVALEF, PWP2, PWWP2B, PXYLP1, QPCTL, QSOX1, RAB12, RAB22A, RAB3IL1, RAB40B, RAC2, RACGAP1, RASA3, RASGEF1C, RB1CC1, RBM25, RBPMS2, RCN3, REEP6, RELB, RHPN1, RLF, RNF145, RNF168, RNF216, RNF223, ROGDI, RPN1, RRM2B, RRP12, RTN4RL2, S1PR3, SACK1D, SAFB, SCAF1, SCN5A, SECISBP2, SECISBP2L, SEMA3G, SEMA6B, SENP2, SETD2, SGPL1, SGSM1, SH2D3A, SH3BP1, SH3TC1, SHKBP1, SHROOM3, SIRAL2, SKI, SLC10A5, SLC10A7, SLC25A42, SLC25A5, SLC41A1, SLC43A1, SLC43A2, SLC4A3, SLC8A2, SMC1B, SMG9, SMPD4, SNAPC4, SNCA, SNRNP200, SNRNP25, SNRNP27, SNTA1, SNX1, SOCS3, SORCS2, SP1, SPAG4, SPATA31C1, SPATA31C2, SPRED2, SRL, SRP9, SS18L1, SSTR5, ST3GAL3, STAT3, SYBU, SYT12, SYT3, TAB1, TAFA5, TALDO1, TAMALIN, TARBP1, TBC1D13, TCAP, TCF3, TFRC, TGFB3, TGM2, TLCD3A, TMEM161A, TMEM175, TMEM190, TMEM198, TMEM33, TMEM39B, TMEM80, TMEM89, TMEM98, TMIE, TMPRSS6, TNFRSF4, TNRC6B, TOB2, TOP1MT, TOP3B, TPD52L2, TPPP, TRAIP, TRAPPC14, TRIM46, TRIM8, TRIT1, TSNARE1, TSPEAR, TUBG2, TUBGCP3, TXN2, TYK2, UBAC1, UBALD1, UBAP2L, UBE2J2, UBN1, UCKL1, UCP2, ULK1, UNC93B1, UROS, USP16, UTP11, VANGL1, VAPA, VAV2, WDR45B, WFIKKN1, WHAMM, WIPI2, WNT4, WNT6, WNT9A, YBX1, YTHDF1, YWHAG, ZBED4, ZBTB4, ZC3H4, ZC3H8, ZCCHC14, ZCCHC8, ZDHHC11, ZDHHC11B, ZDHHC7, ZFPM1, ZFYVE28, ZNF114, ZNF12, ZNF143, ZNF205, ZNF239, ZNF316, ZNF469, ZNF511, ZNF565, ZNF780A, ZNF792, ZSCAN32

Column: LSA-2020-00762_Supplemental_Data_3.xlsx-siPRMT5_TTS-Neighbor
Genes (428): ABI3, ABTB2, ACTB, ADAP1, ADSL, AGPAT4, AHNAK2, AIP, ALDH3B1, ALDH9A1, ALG12, ALK, ALOXE3, ALS2CL, AMHR2, ANKRD13D, ANTKMT, AOC2, AP1AR, AP2A2, AP3M2, AQP6, ARF3, ARMS2, ARTN, ATF4, ATOX1, ATP6V1B2, ATP6V1D, ATP8B3, AZIN1, BAHD1, BIRC7, BNIP3L, BRD3OS, BRD9, BRIX1, BTBD2, C11orf24, C11orf58, C16orf90, C16orf96, C19orf12, C19orf47, C19orf81, C1QTNF12, CACTIN, CAMKV, CANT1, CARD10, CASQ2, CBLC, CCDC61, CCDC74B, CCDC86, CCDC93, CCIN, CCT8, CD300A, CD300LG, CD46, CDC42, CDK12, CDK5R1, CDK5RAP1, CEL, CERS1, CES2, CFAP92, CFD, CHPF, CHRNB1, CIAO1, CIBAR2, CIMAP2, CLASRP, CLBA1, CLCN2, CLDN4, CLK3, CLTA, CNNM1, COL9A3, COMMD3, COX19, CPLX4, CPNE1, CPNE5, CPNE9, CRELD2, CSTB, CTSB, CYB561D1, DBF4B, DCAF4L1, DCLRE1A, DDX23, DDX24, DENR, DGCR6L, DGKQ, DHRS11, DIPK2B, DNAJB13, DNAJC5, DNAJC8, DOK3, DOLPP1, DRG1, DVL1, EBAG9, EFNA4, EGFL7, EIF2B5, EIF3D, ELFN1, ELFN2, ELL, ELOF1, EML3, ENDOG, ENTR1, EPHA10, EPN3, EPS8L2, ERF, ERRFI1, EXOSC3, EXOSC4, FADS3, FAM120A, FAM120AOS, FAM20C, FAM219B, FASTKD3, FBL, FBLN7, FCGR2A, FCHSD1, FER1L5, FIS1, FKBP4, FNDC11, FOXK2, FOXRED2, FSD2, GABARAP, GALE, GALK1, GALT, GATD1, GATD3, GDPGP1, GEMIN4, GIPC1, GKN1, GLRA1, GLYR1, GPR132, GPR20, GRIN2B, GRIN2C, GSDMA, GSE1, GTPBP4, H1-6, H2AC15, H4C12, H4C4, HAX1, HCLS1, HCN2, HIGD2A, HOXA6, HPCAL1, HRH3, HSPB1, HSPB6, HTRA3, ICAM3, IFT43, IGF2BP2, IGFALS, IRF2BP1, IRF3, IRGC, IRS1, IZUMO4, JPH3, KCNN1, KCNN4, KCTD17, KDM4A, KDM6B, KIAA0513, KIAA1210, KIRREL2, KLHDC8B, KLK1, KNSTRN, KPNA6, LEMD1, LFNG, LHX4, LMTK1, LPAR5, LRFN1, LRRC27, LTBP4, LYPD3, MAP3K11, MAP4K2, MAPK8IP1, MAPK9, MAST3, MCL1, MCRIP2, MEIS3, METAP1, METRNL, MGAT1, MGAT5, MIGA2, MISP, MMP21, MOB2, MORN1, MPPED1, MRM2, MRPL21, MRPL28, MRPL36, MTG2, MUC1, MUC8, MXD1, MXD4, MYCL, MYO15A, NAA60, NANOS2, NCLN, NDUFS5, NDUFV1, NDUFV3, NEFL, NHERF1, NLRC5, NOSIP, NOTCH1, NPHP4, NR4A1, NRDE2, NSMF, NUBP2, NUDT8, ODF2, ONECUT3, ORM1, OVOL1, PAFAH1B3, PAK6, PARP10, PARVB, PCBD1, PCDH12, PCDHGC4, PCGF2, PCNX1, PCSK4, PDCD6, PDE6A, PDXP, PHF21B, PHF7, PHLDA3, PHLDB3, PI4K2A, PIGF, PIK3R2, PITPNA, PIWIL3, PLEKHG2, PLEKHG5, PLEKHH3, PLEKHN1, PLEKHO2, PMPCA, PODXL2, POLN, POLR2F, POU2F2, POU3F1, PPL, PPM1F, PPP1R16B, PRAF2, PRAM1, PRDM16, PRDX2, PRPF40B, PSEN1, PSMA7, PSMB5, PSMD12, PSMD9, PTCH2, PTMS, PTPN1, PTPRS, PTPRU, RAB11A, RAB29, RAB40C, RABGGTB, RABIF, RAC2, RBFOX3, RC3H1, RCN3, RECK, RFX5, RHBDF1, RHOD, RNF149, RPL36, RPS6KL1, RRP1B, RSPH10B, RSPH3, RSRC2, RTN4RL2, RXFP4, S1PR3, SCARF1, SCN10A, SCNN1D, SDF4, SDK2, SEMA4D, SEPTIN11, SEPTIN5, SERTAD3, SETX, SHC2, SIRAL2, SIRPB2, SLC12A5, SLC16A4, SLC22A12, SLC25A42, SLC25A45, SLC26A6, SLC35H1, SLC6A3, SLC8A2, SMARCD1, SMC1B, SMIM1, SNRPD2, SNX22, SOHLH1, SPACA3, SPATA20, SPMIP4, ST6GALNAC6, STARD3, STAT5A, STK11, STK32C, STX4, SUGP1, SYNGR1, SYT2, TACO1, TACR2, TBC1D24, TBCD, TCF20, TENM3, TIGAR, TIMM13, TLCD5, TMCO2, TMEM161A, TMEM191C, TMEM45B, TMEM63B, TNFAIP2, TOB2, TOR4A, TPPP, TRIP10, TSPAN10, TTC34, TUBB3, TUBG2, TUBGCP2, UBE2B, UBE2I, UBN1, UHRF1, UVSSA, VAPB, VMA22, WDR77, XYLB, YBX1, ZBTB4, ZC3H3, ZDHHC11, ZDHHC11B, ZFAND1, ZFP69B, ZFPM1, ZFTRAF1, ZFYVE28, ZMYM1, ZNF146, ZNF296, ZNF30, ZNF384, ZNF469, ZNF668, ZNF696, ZNF791, ZNFX1, ZP1
